Source: Rummagene, which extracts columns of genes from supplementary tables. Genes are given as human symbols even where the study used another organism, and not in the table's order.

Genes (108): CCL2, OASL, BHLHE40, PLAUR, CD40, OAS3, SPRY1, SGK1, RIPOR2, SOD2, PTAFR, IL18R1, CYP19A1, OAS2, SHFL, EBI3, SERPINE2, NRP2, IRAK2, CCL3L1, CCL3, HAVCR2, HMOX1, IFI44L, IFITM1, SLC12A8, EPSTI1, SOCS3, BCL3, IER3, PARP14, RGS16, ITGA1, CXCL8, PARP12, IFI35, ISG15, MAML2, MX2, TNF, IL4I1, MAFB, TDO2, GLIS3, IGFBP3, IL32, IFIT3, GBP2, CDKN1A, EIF2AK2, IL1B, SRC, PARP9, MGLL, NCF1, CYBB, MMP9, LGALS3BP, CCL4L2, CYTIP, STX11, SCN1B, RND3, HES1, RSAD2, TBC1D2, IFIT2, ATF3, IFI44, IL15RA, GBP1, SMAD7, BCL2A1, FTH1, ICAM1, OAS1, TNFAIP6, ISG20, CLEC12A, SLAMF7, C3AR1, MSC, CMPK2, CXCL1, PDGFA, ZFP36L1, ADORA2A, IFI6, IRF9, QPCT, IRF7, CXCL11, RIN2, IFI16, RHBDF2, SP110, MX1, TNFSF15, TNFRSF9, BCL6, IFIT1, LAP3, CCL20, CCL4, IL1RN, SLAMF8, PLSCR1, OSM
Column: jvi.00078-25-s0005.xlsx-Sheet1-Gene

Paper: PMC12090780
